Paper: PMC7507322
Gene lists read by software from the paper's tables and supplementary files (Rummagene). Names were converted to human gene symbols, whatever the organism studied; row order is not kept.

Column: CTM2-10-e168-s002.xls-Sheet1-Primers_used_for_qRT-PCR
Caption: SUPPORTING INFORMATION  Click here for additional data file
Genes (10): CEBPD, DSG2, FOXO3, GAPDH, NR2C2, PUM2, SREBF2, TGIF1, UBE2I, XBP1

Column: CTM2-10-e168-s005.xls-Table_1_success_PUM2_and_TF_txt-Correlation_analysis_of_UBE2I_expression_level_and_TF_expression_level_RNA-seq
Caption: SUPPORTING INFORMATION  Click here for additional data file
Genes (54): CEBPA, CEBPB, CEBPD, CEBPG, CLOCK, CUX1, E2F3, E2F6, E2F7, E2F8, ELF4, FOXD1, FOXO3, FOXP1, HOXA10, HOXA5, HOXB2, HOXB3, HOXC11, HOXD13, INSM1, JUN, KLF13, KLF9, MEF2A, MEF2C, MNT, MNX1, MSX1, MXI1, MYB, NFYB, NR2C2, NR2F1, NR2F2, NR3C1, NRF1, PBX3, PKNOX1, POU3F2, POU4F1, RORA, SREBF2, TEAD1, TF, TGIF1, TGIF2, THAP1, TWIST1, XBP1, YY1, ZBTB7A, ZEB1, ZNF24

Column: CTM2-10-e168-s004.xls-Table_1_success_PUM2_and_TF_txt-Correlation_analysis_of_PUM2_expression_level_and_TF_expression_level_RNA-seq
Caption: SUPPORTING INFORMATION  Click here for additional data file
Genes (52): BACH2, BHLHE40, BHLHE41, CEBPA, CEBPB, CEBPD, CEBPG, CLOCK, CREB1, CTCF, ELF4, ELK4, ESRRB, ETV3, FOXD1, FOXK2, FOXO3, FOXP1, GABPA, GRHL1, HSF2, JUN, JUNB, KLF13, MGA, MNT, MSX1, MXI1, NFYB, NR2C2, NR3C1, ONECUT2, PBX3, RORA, RREB1, SOX4, SP1, SP3, SP4, SREBF2, STAT3, TCF4, TCF7L2, TEAD1, TF, TGIF1, TWIST1, XBP1, ZBTB33, ZEB1, ZNF24, ZNF384
